Paper: PMC11424685
Source: Rummagene, which extracts columns of genes from supplementary tables. Genes are given as human symbols even where the study used another organism, and not in the table's order.

Column: MCO2-5-e736.nxml-TABLE_1-UPS_and_DUBs
Genes (20): PSMD14, UCHL1, UCHL5, USP1, USP11, USP14, USP15, USP17L2, USP2, USP20, USP24, USP25, USP28, USP30, USP4, USP47, USP5, USP7, USP8, USP9X
